Source: Rummagene, which extracts columns of genes from supplementary tables. Genes are given as human symbols even where the study used another organism, and not in the table's order.

Genes (9): GAPDH IFI27 IFIT1 IFIT3 IRF1 ISG15 MX1 OAS1 STAT1
Column: 109_2018_1717_MOESM1_ESM.docx-0-
Caption: normalize target gene expression. Human primer sequences used for qPCR are included in Table **S1**  (DOCX 58572 kb)

Paper: PMC6326978
